Paper: PMC9767870 (part 1 of 3)
Source: Rummagene, which extracts columns of genes from supplementary tables. Genes are given as human symbols even where the study used another organism, and not in the table's order.

Column: 43018_2022_475_MOESM2_ESM.xlsx-Table_2-Gene
Caption: we profiled paired specimens from the primary untreated tumor and matched first recurrence (Fig. **1**)  Supplementary Tables 1–12
Genes (1283): GNA14, ZFP36L2, HMGA2, RHOBTB3, KCNAB1, SND1, TBL1X, SCG2, HNRNPR, PLCE1, PXDN, MGAT5, CFAP61, METTL15, MYT1, KNL1, SWAP70, GOLGA4, CYP7B1, GRIK2, ANKRD44, GLCCI1, TRAF3, RALGPS2, LANCL2, HMGB1, YAP1, AOPEP, HMGB2, SYT6, SMARCA2, NIM1K, ARHGEF2, ST3GAL6, MOB3B, NIPSNAP2, SAMD4A, CLASP2, PLCH1, COL6A2, RDX, JUNB, SMOC2, LRFN2, RBM6, NKAIN2, ANKRD45, GRM8, KIF21A, NETO1, ZNF365, OLIG2, RAB20, CDH8, RETREG1, NES, CENPE, NPAS2, PTPRS, PTPN14, PROS1, CP, TUBA1A, GAS2, ENO1, PTEN, COL18A1, CDH22, SBF2, TSPAN9, TNRC6B, ATP10A, SLIT1, SEMA6A, ARHGAP18, JMJD1C, KIF1B, SOX11, MED13L, COL21A1, FILIP1, ANLN, HS6ST1, LGALS3, ESR2, IL6R, IQGAP1, SIPA1L2, DPH6, PDLIM7, BOC, CACNG8, LIMD1, EYA1, DDX1, ENAH, CNGA3, EPSTI1, SFMBT2, NIBAN2, PLS3, NFATC1, EPB41L3, FOXN3, GNG12, SLC7A5, STXBP6, NMD3, HS6ST2, PTMA, GAD1, RDH10, HIP1R, HIP1, FKBP9, ATXN1, PIEZO2, PRAG1, ITPR1, PLXND1, ACTN2, BICC1, GNG2, SLC16A9, ARHGEF26, SEZ6L, HRH1, PDGFRB, APBB2, WASF3, GPC4, SH3PXD2A, ABCB1, BRINP2, TPCN1, ZNRF3, ATP9A, RBM47, RTKN2, MX1, CD44, ELAVL3, FAM171A1, MOXD1, PRIM2, DNAJC6, ZNF609, ZFHX4, CLMN, GLRA2, LPIN1, ST6GALNAC5, CGNL1, CAMK1D, MSN, SIK2, CLVS2, MAP2K3, PPP1R42, SERPINE2, KCNH5, DGKZ, LRRK2, PATJ, SSH2, SUGCT, BARD1, CASTOR2, FOXO3, PLEKHM2, NOTCH3, ARMC8, EMP3, ESYT2, ST3GAL5, DDX60L, KIAA1958, MEF2C, ELOVL5, CAPN5, SLC16A1, PLPPR1, ABL1, IL1RAPL2, CHODL, ITGA2, LEF1, OPCML, CNOT2, MYO1B, ITPKC, LAPTM4B, SEPTIN7, KDM3A, KCNJ6, KMT2E, NEDD4, SREBF2, KCNIP3, TSPAN18, TMT1B, LDLR, DUSP16, SPDYA, MAP2K6, TBK1, ANGPT1, MAMLD1, TMEM108, SNED1, RBL1, PPFIA1, CYRIA, RTTN, FBXW7, PSD2, CENPF, PIK3C2B, ARID3A, CEP112, TULP4, C2CD2, KCNE4, PCSK2, DEPDC1B, CALN1, NWD1, GLDC, GRK3, DLL3, DLG1, ARHGAP44, APP, MDM2, ALPL, RCN1, LGI1, CHSY1, NRP2, JPH1, EFNA5, PSPH, PPARGC1A, ASIC2, STK17A, SH3PXD2B, DNAJB6, NUAK1, PDE10A, GFOD1, HERC6, CNTNAP2, LAMA4, SUSD6, STAC2, GPM6B, WNT5B, MRC2, RAB31, FYN, TNFRSF12A, INSYN2A, VGLL4, AEBP2, WARS1, PAX3, IFIH1, SZRD1, ATP13A3, PDGFD, SLIT2, SLC44A5, NCEH1, KCTD1, SCFD2, KIF4A, ATP1B3, CDH23, NRN1, PRKCE, AMZ1, RGS20, CIT, TMEM158, NID1, LMO2, MICAL2, PRDM16, CBR4, S100A10, SMAD3, DIO2, ARHGEF7, PTK2, TWSG1, ZNF331, INVS, BCAR3, SPEN, PHACTR2, SNX22, NFIX, CDC25C, CPSF6, CNKSR3, AFG2A, TBC1D31, MARK1, ARHGAP21, ARSJ, OLIG1, SHC4, SPAG16, DDAH1, OCIAD2, LUZP1, TGFB2, SRCIN1, ACAP3, PLPP3, FRMD3, JAG1, IGFBP3, RIGI, ZFP36, CNTN6, DOCK11, LCORL, TLE1, CNIH3, OSBPL10, GPR137B, FRS2, MAP4K5, RASGRP3, FGF1, GCNT2, TMEM165, FRMD6, CHAF1A, TNK2, ATG4C, LHFPL2, LAMP1, SEMA3C, GJC1, ADAM23, ULK4, EPB41L2, SLCO5A1, NXN, ACTA2, GRIP1, LRP4, LPL, CCDC170, DNAH6, IER2, CMSS1, CSMD2, NEK10, HIVEP2, PDE1A, PMP2, EDA, SUMF2, PTPRO, SPOCK3, TSHZ3, LRGUK, PDE3B, PGM5, ERRFI1, PEG10, SERGEF, COL8A1, PDLIM5, IGSF21, FAM110B, CRIM1, SPAG8, ANGPT2, HOOK2, PCED1B, BCL11A, NCAPG, MKI67, MATN2, LAMA1, ARHGEF10, FMN1, NFIB, NR4A3, SRPK2, PIPOX, IRF1, SH3RF1, FGF14, SNCA, ZNF555, CPED1, BCAT2, TIPARP, DHRSX, SDK2, MCAM, ITGA3, CDKN2A, ARHGEF28, ADAMTS18, EEA1, MROH8, ZNF385D, PIK3CB, NCALD, COL5A2, NUCLEOLIN, GFRA1, TCEA2, CAPZA2, STAG1, SPRY2, ADAMTS3, ABTB2, UMAD1, HSP90AA1, AXL, ROBO2, NECTIN3, TACR1, PCOLCE2, SHROOM2, XAF1, GPR137C, DPY19L2, TOP2A, SDK1, CCDC175, SLC7A1, AK4, PDZD2, LRBA, SPTBN1, GNG4, PDZRN3, RBPJ, FHAD1, TG, ASIC4, TRABD2B, SESN3, CSGALNACT1, SLC25A37, CA10, PPM1H, FARP2, CDC42EP4, RAP1GAP, SPARC, ADAM9, HOMER1, HAP1, CTDSP2, SLC20A1, SMARCD3, TRIB2, KIAA1328, TET1, TSFM, LMO1, MYBL2, WIPF1, HS2ST1, RGS22, SMYD2, TMOD1, TMSB4X, AGPAT4, ILDR2, ELMO1, KLF12, SEMA3E, ARAP3, SH3BP5, LGR5, NPTX2, RCOR1, ENOX2, TMEM51, ITGB3BP, NECAP2, DACH2, FOXP2, TPX2, CERCAM, PMEPA1, UNC5C, TCIM, LRRN1, ENPP6, BMPR1A, SVEP1, MSI2, MKRN3, PPM1E, DNAI3, ELN, EGR1, GPC6, FANCC, SNTB1, BRINP3, DPY19L1, WNK2, GBE1, PTPRD, GFAP, P4HB, ELAVL4, ATP8A2, SPSB4, SHISA9, LEPR, XKR6, ATCAY, PODXL, SHISA6, GRIA2, FABP5, SCN9A, GNAS, PIP4K2A, SLC7A2, ALDH1A2, INPP4B, GLYATL2, TNFRSF19, AGBL3, PKP4, ZIC1, VOPP1, ROR2, FAM13A, SUMF1, PLEKHH2, RARB, SYNDIG1, RYR2, FLRT2, HS3ST1, CAMKMT, MYO10, NLRC5, ANO4, CNTNAP3B, PAXBP1, DNAJC1, NR6A1, MMS22L, AKT3, CPD, TNS1, GNAI1, PLD5, LYST, WDPCP, TCF4, KCNH8, KIF15, SAMD5, COL27A1, VGF, CNTN4, PDGFC, DNAJC2, APOL2, GREB1L, SOX8, FAM107B, NR3C1, TCAF2, IRS2, NPSR1, PTCH2, CNTNAP3, DNAH9, B4GALT5, ITGA9, CLASP1, GSK3B, BRMS1L, STK32A, BRCA2, NEXN, GABBR1, ZNF827, ZFYVE28, ASPM, RHBDL3, ELP4, DDR2, KDM4B, PER1, LNX1, DUSP6, WTAP, DCTN2, PYGB, MYOM1, SNCAIP, SEPTIN11, UACA, EPAS1, ADAM32, FAP, CCDC136, IER5L, MEGF11, DDI2, ARHGAP10, SIK3, ZCCHC7, GRM7, EEIG1, CDH19, CRY1, ST6GAL1, CCNY, DCBLD2, ADK, PPP1R12B, KIF13B, ARL4C, CBFA2T2, CLIP1, PKNOX2, KIAA0040, SLC47A2, AOAH, ECT2, ABAT, LGR4, UPP1, TBCA, RIMKLB, CA8, ARHGAP5, SLC16A7, ATXN7L1, SEZ6, BMP2K, SRSF10, LIMA1, GRIA4, LYN, RRBP1, DNAH11, DOCK7, TUBA1B, SEMA3A, ANXA5, SRPX, MFHAS1, PIK3R4, PALD1, SEL1L3, NHSL1, SOCS2, INSR, UGP2, CRISPLD2, CARMIL1, SPATA17, PHF21B, ZNF704, PRIMA1, ANK1, NEDD9, CSRP2, PCDH19, COL9A3, BMP7, IQCK, SEMA5B, CLSTN2, DENND5B, GPHN, LHFPL6, DUSP1, FMNL3, BRCA1, NTN4, SPECC1, ALDH7A1, KLF6, NFIA, MEST, PRICKLE1, TNFRSF10B, GARRE1, E2F3, TSC22D1, WLS, EPB41, ROCK2, FLNA, PLD1, ITGA5, CCDC91, KLHDC8A, RERE, GNB4, GPR158, ZSWIM6, ASXL3, NIBAN1, DMGDH, NSMCE2, CAST, KIF5A, UPF3A, SOX5, TMEM116, GUCY1A2, PHF14, PTPRG, ATP10B, MYO5A, DNAJC16, SOX13, CLMP, ACACB, PRR5L, COL28A1, CCDC178, CPEB2, DRC11, DNM3, GSG1L, LGR6, MRAS, DRC8, THRB, GLI2, PGM2L1, RGS3, LRAT, BNC2, LAMA5, SLC1A1, DDB2, KLHL13, AKAP13, ASPH, RAD51B, PRKCQ, QTMAN, MARCHF9, ADAMTS19, IGFBP5, SCN7A, PIK3R1, ANKH, TMEM117, FERMT2, FAR2, DIP2B, DPYSL2, SMARCC1, MGLL, FAT1, MEF2A, SPC24, NOX4, BACH2, ZEB2, TBL1XR1, COL23A1, ADCY1, FOS, SH3KBP1, TMSB10, RIPOR2, CPSF4, USP46, LIN7A, STAC, EFR3B, DNAI4, ZSCAN5A, EFTUD2, CCND3, PTCH1, SCLT1, AIMP2, ORC6, C10orf90, WIPF3, ADAMTS2, ATP8B1, AP3B1, C6orf141, ARHGEF3, TGFA, NHSL2, GPI, GAS2L3, CAND1, PIP5K1B, CD99, CAMK2B, ONECUT2, RORB, SMAD1, OSBPL1A, KIAA0825, PPIL6, RALYL, KCNMB4, RASGRF2, THBS2, CEP128, KAT6B, ARC, ROR1, CELF2, WEE1, RCAN2, PRC1, CLOCK, ARHGAP15, AHI1, GABRA2, CDON, SPOCD1, MBNL1, HS3ST3A1, TBC1D30, RUNX2, SAT1, NME9, FSTL1, COL25A1, CEP290, IARS1, TIMM23B, CD82, ARHGAP22, TRIT1, SPP1, NBAS, NRG1, ADGRE5, MID1, CDK19, NUBPL, PARP14, PPM1L, BCL11B, CECR2, APCDD1, DOCK6, CPM, FOSB, OSBPL3, KCND2, RAB3C, FAM169A, ELF1, SORCS2, HS3ST5, CDHR3, HLA-E, CMTM8, PLEKHG1, ADCY9, AR, IGSF9B, TRIM22, TBC1D4, MAP3K13, PALMD, P3H2, SFRP4, CRADD, REV3L, PCSK5, ANO6, ZNF608, SHROOM4, KCTD8, SPRY1, MCUB, GOLIM4, CYTH3, INPP5D, MND1, SOX9, GRTP1, MKLN1, UBE2E1, A2M, CCDC88A, AMD1, NIN, NXPH1, PXYLP1, NOL4, HUNK, EPHA4, TRMT9B, PDLIM3, TJP2, RFX2, IFI16, SSBP3, EMP1, PTPRK, RELB, FTO, ARHGAP32, ARID5B, ITPRIP, B4GALNT3, MON2, ARHGAP26, YBX3, MB21D2, UNC80, ITGA7, MYOM2, MYRF, EGFR, ZSWIM5, EML6, UBE2S, TET3, EPB41L4A, HIPK3, STK38L, MAML3, WSB1, BCAS3, ZBTB46, CREM, ZNF423, DGKH, HNRNPH1, PPP1CB, NEK6, WDFY2, LONRF2, GAB1, SNX10, TCF7L1, TBX2, COTL1, F3, NMNAT3, HELB, PELI2, C21orf58, ZBBX, LATS2, POSTN, BAZ2B, SEC24D, OAS3, AQP1, ITGA6, SEMA4D, DENND2B, BBS9, CPQ, VAT1L, FBN2, HNF4G, JUN, SLC26A7, CHIC2, UBE2H, PALM2AKAP2, IRAK2, KCNK10, PDZRN4, JAM3, TBC1D8, CCN4, ZSCAN21, PHLDB2, BTG2, BMERB1, HOXB3, LMO4, CKB, GULP1, PTK2B, POLA1, LMNA, ST6GAL2, ABHD3, ADAM22, RTN3, SCAMP1, CCND1, BAIAP2, ZCCHC24, PPP1R1C, EXT1, ITGBL1, DCHS2, HEG1, RASSF3, DUSP10, ADPRHL1, LOXL2, MAPK8, ZMYND8, APOLD1, MCF2L, LRRK1, MAGI3, ELOVL6, MNAT1, TCF7L2, NCOA7, KATNAL2, COBL, FCHSD2, TRDN, CROCC, USP53, MYRFL, KIF13A, AFF1, COL22A1, FBXO42, MLLT3, ITPK1, UTRN, FNIP2, AHR, UTY, NPNT, YWHAH, SKAP2, SLC16A10, SCD5, NUP107, PCDH17, STAT1, DHFR, MEOX2, COL1A2, ZNF521, MAP7, ADAMTS14, FGFR2, HLCS, RUNX1, PCCA, AGMO, ARHGEF6, CHD9, LEMD1, NR4A1, CDKAL1, FILIP1L, DIAPH2, MAP4, GPR39, CSMD1, RSAD2, NNMT, IQGAP2, EPHA5, CPNE4, LPAR1, XPOT, E2F7, SOD2, MAP3K14, SP100, PAG1, CHD7, GAN, EHD4, PROM1, PRKX, PPP3CA, ELF2, DNM1, CDK4, HS3ST3B1, SLC27A6, ARHGAP6, SMIM3, TGFBR3, FRAS1, ST7, HHIP, RASGRP1, SMS, GTSE1, SAMHD1, DCUN1D2, CAMK2A, MERTK, PLPP1, ZNF462, BEST3, PMP22, VWF, HIPK2, ROBO3, IFFO2, TRIM44, ANKRD12, LARP1B, ANXA1, FARP1, CCDC102B, ETS1, RAPGEF4, LRRTM3, TEAD4, GAB2, MBD5, SH3D19, PID1, COL9A1, HERC5, COL24A1, HES1, HIF1A, PDGFA, UNC5D, OS9, TRIM2, DCX, NOS1, CHI3L1, FER, HSPG2, NCAN, CCT6A, USP15, ERBIN, SSBP2, COLGALT2, ME1, ARHGAP20, SCUBE2, PLB1, MEGF10, CHSY3, TNC, COL20A1, CA2, BMPR2, SLC9D1, STON2, ERC1, RBM20, LAMB4, MYO5B, MYO5C, CAMK4, FBLIM1, C1orf21, ENTPD1, CFAP52, TPRG1, PDE9A, CDH13, STK33, NHS, DNAH14, NKD1, DRAXIN, FGF12, STIM1, DTHD1, PTPN13, JAKMIP2, MAPRE2, KCTD16, MAML2, HLA-A, COL16A1, TNKS, CDC14B, KHDRBS3, SLC27A1, POFUT3, CPNE5, CCDC146, ATAD2, DYNLT5, TIMP1, PCLO, BACE2, HAS2, FOXO1, EYA4, MBOAT2, ARFGEF3, ADGRL3, MMP16, NFKB1, ITGAV, FAS, CRYBG3, PLP1, KIF14, ADAMTSL1, CHD3, TGFBR2, TMEM131L, EFNB2, NDUFAF6, PLAT, EFHC1, LMCD1, DIPK1A, NFATC2, TNR, ERC2, NEXMIF, TIAM1, SYNJ2, NAALADL2, RLF, PDGFRA, PXDNL, TIPE1, RAPGEF2, DLL1, FGD6, CCND2, NTN1, COBLL1, ANKRD10, PEAK1, CHRNA7, FRMPD3, GBP1, THSD4, FUT8, RAP1GAP2, GPR156, CEP135, LGALS1, DYRK1A, RFLNA, CNR1, KDM1A, PARVB, PYGL, TNFRSF21, MECOM, CHFR, ZFP36L1, MAN1A1, GALM, DYNC2I1, CDK17, ABHD2, PFKFB4, RAB27B, R3HDM2, ATP8A1, TCF12, STXBP5L, STARD13, MBNL2, TEKT1, PLSCR1, TESK2, STK3, CTTNBP2, SEC14L1, AFAP1L1

Column: 43018_2022_475_MOESM2_ESM.xlsx-Table_3-Gene
Caption: we profiled paired specimens from the primary untreated tumor and matched first recurrence (Fig. **1**)  Supplementary Tables 1–12
Genes (1315): TMSB4X, KIAA1958, DUSP6, CHAF1A, SYN2, LIN7A, ATG4C, LRRTM3, PGM5, CFAP299, PRKCE, SORCS2, SYNDIG1, LRAT, FGF1, ARHGAP44, EMP3, BRMS1L, FOSB, ENTPD1, RGS20, PELI2, DNM1, STXBP6, FOXP2, FMNL3, RHBDL3, PMEPA1, IL6R, HES1, FANCC, ARHGAP6, RDX, ATP10B, MBNL2, PYGL, PCOLCE2, NCAN, HSPG2, WDPCP, NEDD9, FHAD1, CNIH3, PDGFA, ATP1B3, DIPK1A, MSN, KIF5A, PDGFRB, USP15, LARP1B, NEDD4, OS9, FILIP1L, NUBPL, TBC1D31, CHSY3, STK38L, C2CD2, IRAK2, HRH1, LATS2, ILDR2, NFATC2, BARD1, GAB1, SAMD5, GNAS, ITGAV, RUNX1, GARRE1, LRP4, PPIL6, ASXL3, LRFN2, CCDC170, PDLIM5, XKR6, ENOX2, BNC2, PTPRG, KDM3A, LNX1, RLF, R3HDM2, MEST, STK33, MEGF11, MND1, PLXND1, AMD1, FARP2, TUBA1B, AEBP2, ITPRIP, BMPR1A, ZNF331, ORC6, CDH13, PPP1R1C, CCDC175, COL1A2, NCALD, LGR6, CCDC102B, TMEM51, TGFB2, TBL1X, TBX2, ARAP3, HNRNPH1, ADAM32, MEF2C, FAT1, ELAVL3, ZNF385D, NID1, SLC9D1, CPQ, MLLT3, ZMYND8, PLB1, COTL1, ESR2, PKNOX2, TMEM165, CELF2, LUZP1, NUCLEOLIN, BRCA2, AKT3, DLL3, PCSK5, BRCA1, CDK4, SEC24D, GTSE1, NIN, HIVEP2, BACE2, CYP7B1, CA2, SCD5, NIM1K, CDH8, PPP3CA, KCND2, CDC42EP4, XAF1, BCAT2, ADCY1, CAMK2A, CSMD2, CNTNAP3, RBM47, SEPTIN11, GJC1, RALYL, CFAP46, SOCS2, DYRK1A, S100A10, DDR2, TPX2, TNFRSF21, SHROOM2, HOMER1, GABRA2, CCND1, GPR158, PTMA, MAML2, SLC16A1, EGFR, LMO2, APOLD1, SH3PXD2A, TBK1, DDX1, OLIG2, NETO1, RFLNA, EDA, SREBF2, TLE1, NME9, ACTN2, GULP1, ALDH7A1, MARCHF9, PIK3C2B, ARHGEF7, MYBL2, DNAJC1, TBC1D4, FOXO1, ANO2, ABCB1, HAP1, ENO1, EPB41L2, ATXN1, FARP1, ZNF365, SVEP1, SPC24, SBF2, UBE2E1, E2F7, KIF4A, ANKUB1, LHFPL6, PCSK2, ASIC4, FGF12, HNF4G, TIMP1, TTC29, GCNT2, ANO6, CAST, INSR, ZFYVE28, LDLR, TRMT9B, GRK3, KCNIP3, BBS9, FBN2, ITGA2, ZNF609, COL16A1, NOS1, PDLIM7, NOL4, ZNF608, MAP3K14, EFR3B, CCNY, SOX9, COL9A1, MMP16, TMEM108, ATP9A, PTPRD, PRKCQ, DYNC2I1, IQGAP2, CCDC91, CLMN, RELB, CLASP1, ZNF521, AR, TESK2, MYOM2, PAG1, PROS1, NHSL1, SCUBE2, TRIM22, MGAT5, ELF1, EPB41, KCTD1, HS6ST1, DUSP1, KLF12, LGALS1, SSBP2, RIGI, SNED1, NUP107, EYA1, DOCK7, COL24A1, IER2, NSMCE2, FGF14, UNC5C, CNOT2, FRMD3, SEC14L1, SNTG2, MAPK8, AXL, BCAR3, ARL4C, THRB, UBE2H, SLC44A5, CFAP73, BACH2, PODXL, ATP8B1, AOPEP, HMGB2, TRIT1, FBXO42, ULK4, ARHGAP20, ADAM23, CNGA3, TCF7L1, PAXBP1, ADAM9, SH3D19, MAP3K13, HS3ST1, BMERB1, ANGPT2, MCF2L, LHFPL2, SRCIN1, ZFP36L1, PLEKHG1, HLCS, FCHSD2, SMIM3, TET1, CHD7, CSRP2, RASSF3, ANKRD45, VAT1L, CDHR3, YAP1, LGR5, CROCC, TSPAN18, PFKFB4, FAM169A, CEP290, COL18A1, SMAD1, WEE1, TIMM23B, TSC22D1, ME1, TEKT1, SPECC1, PLCH1, FRMD6, PLPP1, NTN4, PIK3R4, FILIP1, EML6, LEMD1, ASPH, MAP7, TMT1B, REV3L, PARP14, NECTIN3, PRIM2, TCAF2, MICAL2, TOP2A, JAG1, ITGB3BP, LPAR1, KLF6, ARHGAP15, OAS3, FAS, PHLDB2, FRAS1, WIPF3, KDM1A, PSPH, PCCA, ZCCHC24, DCDC1, PALM2AKAP2, ZSWIM6, GOLIM4, ITGBL1, DPH6, DEPDC1B, CHIC2, CEP112, ITGA6, SLC27A1, TBC1D8, AGBL1, DIO2, CLVS2, BMPR2, CFAP157, APBB2, ECT2, LPL, SH3PXD2B, PPM1E, RORB, SLC25A37, STK17A, TMOD1, DNAH6, CCT6A, COL23A1, OSBPL3, PHACTR2, NES, MYO5C, SEZ6L, PEG10, ARID3A, SSH2, ST7, RAPGEF2, ZSWIM5, HOXB3, INPP5D, LAMB4, DENND2B, CAMK2B, PTCH2, LAMP1, DNAH9, TCF7L2, LMCD1, AGMO, GPHN, ABHD2, KCNAB1, SLIT2, PHF21B, PDE10A, OCIAD2, AGBL3, CDK19, DNAJC16, BTG2, STARD13, BAIAP2, C6orf141, DOCK11, ZBTB46, NCOA7, PDZRN3, MARK1, CDK17, IQCK, MEOX2, ROCK2, FBLIM1, SNX10, TIPARP, GAS2, CHSY1, DHFR, NR4A1, HS3ST3A1, PEAK1, FYN, AFF1, MECOM, NMNAT3, CD82, NEXMIF, GUCY1A2, ALPL, DENND5B, SPAG16, KCNMB4, HIP1, TIPE1, LAMA1, SIK3, SPATA17, PID1, IL1RAPL2, HS2ST1, SPDYA, MYO5A, PTPRK, NMD3, LEF1, CREM, SOX13, CCDC136, HLA-A, GFRA1, OSBPL10, LMO1, CASTOR2, TPRG1, EMP1, PER1, DDAH1, TBCA, MATN2, CA10, LONRF2, CAMK1D, TEAD4, NR6A1, ADAMTS19, HOOK2, CHI3L1, ENAH, FAR2, ST6GAL2, ST3GAL6, FERMT2, KCNK10, CAND1, SEMA3C, GRIK2, ASIC2, PRKX, MERTK, ATAD2, TJP2, BCL11B, PIP5K1B, MAP2K6, CCDC178, SRPK2, SLC16A7, TNR, EPAS1, TNFRSF10B, SLIT1, ADK, RIPOR2, FABP5, ST3GAL5, GAS2L3, DNAJC2, PLD5, RASGRP1, PLP1, EFHC1, DCTN2, ADAMTS14, CBFA2T2, CRISPLD2, AFAP1L1, CYRIA, SPOCK3, CEMIP, PATJ, NRN1, PIPOX, GSG1L, HIP1R, SLC7A1, ANO4, PRIMA1, HERC5, ANXA1, SZRD1, PIK3R1, RTKN2, CMSS1, ROR1, LRBA, KAT6B, FAM107B, BCAS3, PTCH1, HEG1, MED13L, HLA-E, ANXA5, CECR2, NPAS2, CPSF4, CSMD1, NECAP2, GALM, EYA4, SEMA4D, SERPINE2, RTN3, ADPRHL1, SPARC, PARVB, GNB4, DPY19L1, RDH10, ATP8A1, TRABD2B, ITGA7, ARC, LGR4, CCDC88A, RAB31, FAM171A1, CNTNAP3B, RAPGEF4, ZCCHC7, MEF2A, PPM1L, NR4A3, DNM3, TNFRSF12A, NPNT, MX1, TCF4, COLGALT2, PALD1, FGD6, SEZ6, NLRC5, LCORL, NPTX2, PLPP3, WNT5B, MAML3, DIP2B, THSD4, FGFR2, MAP3K19, KCTD16, TNFRSF19, WDFY2, ACACB, ZFP36L2, PLSCR1, EPSTI1, GNG4, FER, GRM7, ITGA5, HIF1A, POSTN, LRRK1, NFIX, ADGRL3, CDH22, ARHGAP10, SFRP4, DPY19L2, SPTBN1, SCAMP1, RAB20, CFAP161, CHFR, KCNH8, NEK6, LAMA4, CLMP, MAMLD1, UGP2, TGFBR3, IGSF21, CSGALNACT1, APOL2, PROM1, FUT8, PDGFD, ANGPT1, TIAM1, BAZ2B, DNAI1, GPI, MKRN3, PIK3CB, NXN, ZFP36, FRMPD3, MYRF, RUNX2, TNK2, CDON, FOXN3, SLC16A10, SLC27A6, DPYSL2, MGLL, NHSL2, TULP4, ABL1, KIF13B, RAP1GAP, FOXO3, RCOR1, B4GALNT3, ANKRD10, TACR1, SND1, MAP2K3, TRAF3, PDGFRA, MKI67, UPP1, CENPE, KCTD8, NTN1, UNC80, CERCAM, AKAP13, IRF1, IGFBP3, SMS, ZSCAN5A, DNAH14, ADGRE5, ADGRB1, POFUT3, UTRN, LANCL2, RASGRP3, DUSP10, NKD1, SRPX, GLRA2, GRM8, CNTN6, CGNL1, VGF, CFAP221, GFOD1, MRAS, ITPK1, ROBO3, SFMBT2, METTL15, YBX3, DLG1, TBL1XR1, PPP1R42, RCN1, KLHDC8A, KMT2E, RERE, DCUN1D2, TET3, CATSPERB, EPB41L3, SHISA9, IFFO2, OPCML, CTDSP2, FAP, TBC1D30, ANKH, ARHGAP18, LAPTM4B, ANK1, SPOCD1, RAB27B, ARHGAP26, GAD1, FNIP2, TSFM, TMEM158, PCDH17, RARB, HS6ST2, LIMD1, GLI2, MBNL1, NFIA, YWHAH, UNC5D, DNAI4, ZEB2, NRG1, PLEKHH2, SESN3, ELMO1, ADAMTS2, QTMAN, TGFA, IQGAP1, CCND2, CBR4, RGS22, PDE9A, GPR137C, PLS3, SPEN, GABBR1, IER5L, AHI1, ESYT2, ERC2, ARHGEF6, RETREG1, GPR137B, CNR1, DYNLT5, MEGF10, AK4, ELF2, SAT1, ONECUT2, TRIM2, MRC2, RIMKLB, IFI16, STIM1, NCEH1, MAN1A1, ARHGAP5, CHRNA7, SMARCC1, PLPPR1, EPHA5, FLNA, PXDNL, PTPN13, TSHZ3, MYO10, DNAH11, MYO5B, CIT, AGPAT4, EPB41L4A, CAPZA2, IGFBP5, ARHGAP22, ACER2, ZFHX4, MYRFL, EXT1, EPHA4, JAKMIP2, GNG12, FRS2, TPCN1, NIPSNAP2, NFATC1, ARHGEF3, NRP2, PTPRO, PPP1R12B, ATP10A, HIPK2, GNAI1, SPAG17, CRIM1, SUMF2, SNCAIP, MYOM1, DTHD1, DRC11, DDB2, CAMK4, SOX8, PSD2, NXPH1, SDK1, TWSG1, GREB1L, ATCAY, PDE3B, CDC25C, DRC8, SH3KBP1, SCN7A, KIAA0040, C1orf21, LOXL2, ANKRD44, STON2, INVS, GPC4, DRAXIN, USP53, TRDN, PDE1A, RRBP1, AP3B1, ARHGEF26, PDZD2, TMSB10, GPR39, HHIP, SCLT1, PYGB, BOC, NKAIN2, SAMHD1, EGR1, ELOVL5, FKBP9, NR3C1, CA8, LIMA1, SWAP70, CD99, CPEB2, DOCK6, CLSTN2, KCNE4, STAG1, SDK2, COL20A1, PRAG1, HMGB1, CPNE5, ELAVL4, PRC1, SCN9A, SHROOM4, FSTL4, COBLL1, KIAA1328, CPED1, DUSP16, PIEZO2, JAM3, PCED1B, KDM4B, ERBIN, CAPN5, UMAD1, GRIA2, HSP90AA1, NUAK1, PGM2L1, LRRN1, DCX, LYN, VOPP1, GPC6, COL25A1, PLAT, USP46, PCDH19, MAGI3, FOS, ASPM, MB21D2, TRIB2, ANKRD12, ZNF462, HIPK3, HMGA2, PPFIA1, KCNJ6, PLEKHM2, PTK2B, DNAJC6, CFAP47, EFNB2, MBOAT2, KIF21A, GAB2, RYR2, SSBP3, ITGA9, NWD1, WNK2, COL22A1, SEMA3A, THBS2, TNS1, LGALS3, MYO1B, STAC2, EFNA5, SUMF1, SUGCT, ARMC8, KIF15, ABAT, TMEM132D, SPAG8, STAT1, JUN, GBP1, SHC4, CNTN4, SMYD2, PPM1H, RAD51B, RGS3, CYTH3, NOTCH3, KLHL13, RAB3C, CCN4, MSH4, IRS2, B4GALT5, GLCCI1, SPP1, NAALADL2, GLDC, CPD, ADAMTS18, SYT6, CTTNBP2, COL9A3, MSI2, KIAA2012, ELN, NEXN, FBXW7, ATXN7L1, SIK2, FTO, PDLIM3, COL27A1, SEPTIN7, KHDRBS3, ALDH1A2, ANLN, DDI2, ITPR1, TMEM117, PMP2, SIPA1L2, SMAD3, DNAI3, UBE2S, ACSBG2, SLC7A2, SOX11, CKB, DHRSX, ABHD3, EEA1, MYT1, CLIP1, PPARGC1A, GRTP1, BCL11A, TG, BRINP2, CPSF6, RHOBTB3, CEP128, COL6A2, TSPAN9, ARHGAP32, MNAT1, SEMA5B, ARHGEF2, NIBAN1, ROBO2, APCDD1, ZBBX, NBAS, NFKB1, SMOC2, SLC9C2, MCUB, PDGFC, CNTNAP2, ARHGEF28, OSBPL1A, CPM, PPP1CB, LMO4, LRGUK, HELB, P3H2, FLRT2, RAP1GAP2, WTAP, PRICKLE1, DIAPH2, LGI1, ZNRF3, CPNE4, PAX3, ARHGEF10, ACAP3, SP100, HUNK, SEMA3E, KIF1B, ZNF827, GRIP1, CLASP2, DCBLD2, ATP8A2, TCIM, SERGEF, DLL1, INSYN2A, RBM6, SEMA6A, PDZRN4, LYST, PTPRS, TUBA1A, POLA1, CENPF, LRRK2, CRADD, HNRNPR, ENPP6, PLD1, CDC14B, RALGPS2, PXYLP1, UPF3A, RTTN, GFAP, BEST3, CDKAL1, DGKH, KIF14, SLCO5A1, ABTB2, PALMD, SPSB4, SNCA, TRIM44, CMTM8, SNTB1, ARSJ, MOXD1, GPM6B, CAMKMT, ST6GALNAC5, ARID5B, RCAN2, FAM110B, SOX5, COL28A1, DCHS2, WLS, VGLL4, HAS2, GRIA4, ADAMTS3, CLOCK, MAP4K5, ACTA2, MMS22L, HERC6, SEL1L3, TNKS, LMNA, SKAP2, ARFGEF3, ERC1, COL5A2, DMGDH, BRINP3, BICC1, JPH1, BMP7, DGKZ, CLIC5, ZNF704, CFAP52, NIBAN2, AOAH, IARS1, STK3, BMP2K, INPP4B, SLC26A7, ZNF423, CP, STXBP5L, PRR5L, ANKRD33B, KNL1, MBD5, SPRY2, ROR2, ETS1, CDH23, DNAJB6, RBPJ, SPRY1, CHODL, ARHGAP21, A2M, CACNG8, OLIG1, AMZ1, SCFD2, SAMD4A, MKLN1, EEIG1, RFX2, CFTR, NEK10, MFHAS1, F3, PTEN, FAM13A, RSAD2, CRYBG3, COL8A1, SLC7A5, UTY, GNG2, PKP4, CRY1, SNX22, IGSF9B, TMEM116, ADAM22, PLCE1, GAN, CDH19, EHD4, NPSR1, SMARCA2, RBM20, PCLO, CHD9, MOB3B, NCAPG, SHISA6, ZIC1, MROH8, LAMA5, P4HB, MAPRE2, KIF13A, ELOVL6, NFIB, PTPN14, RBL1, CCDC146, GBE1, PXDN, MON2, TNC, FSTL1, TMEM131L, CCND3, DACH2, MID1, NDUFAF6, E2F3, CDKN2A, SLC47A2, PTK2, STAC, SLC1A1, HS3ST5, ST6GAL1, JUNB, PRDM16, STK32A, RASGRF2, ADCY9, ELP4, C10orf90, LEPR, HS3ST3B1, SLC16A9, CARMIL1, GNA14, AIMP2, SOD2, PIP4K2A, SYNJ2, SH3BP5, NNMT, SH3RF1, SCG2, ITPKC, DDX60L, GLYATL2, KCNH5, ZSCAN21, AHR, JMJD1C, AFG2A, GOLGA4, TCEA2, PMP22, SMARCD3, LPIN1, CALN1, CNKSR3, PHF14, SRSF10, ATP13A3, FMN1, MDM2, AQP1, KATNAL2, C21orf58, TNRC6B, GPR156, ADAMTSL1, IFIH1, ERRFI1, VWF, ITGA3, COL21A1, WSB1, NOX4, SUSD6, TGFBR2, CEP135, TCF12, GSK3B, EGF, CFAP61, ZNF555, COBL, MCAM, NHS, UACA, LRRC9, APP, KIAA0825, SLC20A1, WARS1, CHD3, WASF3, MAP4, WIPF1, EFTUD2, CD44, XPOT
